Gene lists read by software from the paper's tables and supplementary files (Rummagene). Names were converted to human gene symbols, whatever the organism studied; row order is not kept.

Genes (455): PABPC5, OR5D16, OR11L1, OR2T7, OR14A16, GALC, LAS1L, AGTR2, OR51S1, OR52R1, COL22A1, RSAD2, OR5W2, OR5D13, C8orf34, OR5M3, ZBTB14, LHFPL1, RAN, NME8, KCNH8, OR5T1, FANCF, TMEM47, ZNF25, NXPE2, OR4S1, CNTN4, TTPA, OR4K13, IRX2, OR5D18, AMPH, CXorf51A, ARHGAP20, PTDSS1, ARHGEF10, CXCL12, OR14C36, OR51A4, OR2AK2, TIMD4, MAGEB18, RNF144A, CADM1, FSHB, SLCO5A1, OR2L8, SERTM2, DDX53, CDRT15, ICE1, OR6T1, NPAP1, STARD3NL, OR5D14, HS3ST4, OPN1MW2, OR5J2, OR4C3, RTL4, TMEM225, MAGED1, OR2T2, LRRTM1, RNF180, OR2L2, GOLGA6L25, UQCRB, RDX, OR5M8, SEMA5A, OR2L3, OR8J1, OR2AJ1, TRPC5OS, OR2G3, TSPYL5, OR8U3, STX2, CCDC179, OR2M2, SFRP4, EPHA4, GZMH, LDB2, OR2G2, OCA2, ZNF248, OR2L5, SMIM21, WNT5A, OR51G2, OR4B1, TARM1, OR5M11, SLC17A6, GPR141, OR8D4, CCL7, SGCD, C8orf48, NDN, PIWIL1, OR5T3, REG3A, SYT4, OR2C3, ANO5, EFHB, KRTAP20-1, NTM, QDPR, SOX11, POM121L12, OR8B3, OR8D1, SGO1, OR10G7, KRTAP22-1, MSN, OR8I2, CDH8, MED10, NUDT11, EDA2R, CYLC1, YTHDF3, NCAPG, OR8G5, OR8D2, GOLGA8F, OR8B2, ADGRD1, OR2T4, EPB41L3, TMEM132C, CFAP47, OR8H1, SGCZ, SLC6A14, OR2T5, FAM47B, PDGFA, CPXCR1, MPPED2, CBLN4, KIF16B, ZIC3, BRINP1, ADCY2, OR5AS1, GPR146, TLR4, TRIM51, TARP, HNRNPA1L3, OR4C6, ARL14EP, MYH4, CLEC14A, SSTR1, MAGEB16, KRTAP20-2, MCTP2, AKAIN1, AMOT, GPR65, CRMP1, POF1B, OR8U1, ADAP1, MAGEH1, OR5D3, GARIN6, FAM184B, APBA2, MSX2, ARL5B, ADAMTS16, CENPVL1, OR2M4, TUSC3, EPDR1, SOX14, GABRA1, USP51, OR51A7, OR5T2, GYPA, CYP2W1, OTOR, REG1B, GABRG2, NRG3, C8B, OR8K5, TFAP2B, PREX2, FMR1, LAP3, LAMA1, OR10G4, ZNF33A, L3MBTL4, DCAF16, KBTBD11, OR10G6, SYT10, SRRM4, PPP1R2B, CSMD1, DAPK1, SPOCK1, OR9H1, TLE4, ZNF18, HEPH, HDX, MAF, TRIM51G, GSPT2, OR5I1, MAGEC2, PP2D1, BEND5, POU3F4, OR8H3, SNRPB2, VSIG4, OR13G1, OR2T6, FZD8, KRTAP20-4, OR2M7, TEX28, SLC15A4, DNAAF5, GRM7, SULF1, EVC2, KHDRBS2, TRPC5, OR4X1, SPANXN3, FAM135B, OR4P4, MAGEE2, CTNNA2, OR8G3, OR4S2, OR6M1, OPN1MW3, CBLN2, CENPVL2, FBXL7, RIMBP2, REG1A, OR2M3, NSUN6, MSR1, CHST1, FOXR2, TOX3, CXorf51B, OR2M5, COX19, DACT2, DPP10, CNTN3, GPER1, OR2T33, OR4A47, C11orf87, LCORL, OR14K1, HTR1A, OR4D5, TRIQK, SDC2, TBX3, HMGN5, FZD10, GJD4, VWA5A, VSTM1, MAGEB6, OR5F1, RRAGB, OR2T12, RPS6KA6, GOLGA6L22, OR2W3, LRRTM4, OR2L13, NUDT10, NETO1, FOLH1, GABRG3, ALG13, SMOC2, DEFB131A, SLC5A7, OR6F1, OR4K14, TMEM200C, OR51T1, UNCX, CPQ, DAB1, OR10S1, GABRP, TRIM58, NSMCE3, PRKAR1B, GOLGA8G, OR10D3, OR8K3, ZNF37A, KLHL4, ZNF521, UBE2QL1, GOLGA6L7, HS3ST3B1, APOOL, PBX1, OR2T1, SUN1, CLRN2, REG3G, OR51A2, ST6GAL2, LRATD1, HERC2, CCL2, OR2T3, ELAC2, CHRNA4, OR4C11, FMR1NB, GOLGA8M, COX10, OR8G1, MAGEB6B, SRD5A1, MTRR, OR14L1, OR4L1, GDF6, GABRB2, NXPH1, SATL1, TRIM49B, ZC3H12C, GABRA6, MYOCD, RUNX1T1, NALF1, OR4C5, SORCS1, OR1C1, ANKRD30A, TRIM64C, MALRD1, CHLSN, GAS1, HS3ST3A1, LRTM1, OR8K1, TBX5, OR10G9, CACNA2D3, HSPB8, GRIN2A, MARCHF11, ARHGAP28, NXPE4, GET4, CT83, OR8J3, OR10G8, TENT4A, FDX1, TUSC1, MAGEB5, STXBP6, OR5L2, OR5M10, MAFB, CDH10, DACH2, OR2T8, GGH, KRTAP6-1, EVC, ALG10, OR4X2, NLGN4X, KRTAP20-3, LRRC4C, RIT2, OR10AG1, CNTN6, GZMB, OR5AL1, GAS2, MAP2K4, UNC5D, GABRB3, NXPE1, GABRA5, RGPD4, SLITRK2, MAGEL2, SPANXN4, CCL11, OR8J2, OR51F2, DMAC1, PENK, HAVCR1, SH3BGRL, MYOM2, CHM, NSUN2, MTERF3, VCX3A, OR14A2, CLN8, MAGED4B, OR51G1, PAX1, KAT2B, CENPVL3, FASTKD3, OR5M9, ZFAND2A, ZNF711, TAS2R1, TFAP2D, AFF2, CMPK2, ARHGAP44, LRRC30, GCSAML, CTSL, EZHIP, TGIF2LX, OR8H2, RAB5A, OR5L1, CFAP90, KCNA4, SVIP, MED28
Column: 41467_2025_66365_MOESM4_ESM.xlsx-Figure_7-Unnamed_3

Genes (535): NAPG, FAM114A2, POLG, FOSL2, CCNL1, LGR6, EIF3B, MAP2, NT5C1B, NPL, CAPRIN2, KLF4, PRDM16, TRA2B, GMDS, SHANK2, PRELID3A, NBEA, ATE1, PHACTR3, BCAS1, RRM2B, ATP6V0A4, KIF13A, WWOX, COL12A1, TSPO2, TAFA2, CCNH, CLYBL, TSPAN2, ZAP70, HAS3, RFC3, ZNF438, SMYD3, TRAF6, DAB2, SAFB2, BBS9, HLX, TBX3, COG6, ST6GALNAC3, ATP2B1, SUPT3H, PTPRU, FABP5, PARVB, RNF32, TBPL2, NXT1, FGF8, CAPN2, DHCR7, ETAA1, PRP4K, ZNF704, CAMTA1, TLR5, ADGRB1, IGF1R, PIGK, FAM32A, CEP120, LBR, TWIST1, BMP4, VPS13C, TTC28, FBLN1, HECW1, LRRC7, MVB12B, RFX8, PMAIP1, SLC39A11, CEP162, GPR158, KAZN, ANGPT1, SOX6, RDH14, PTGER4, RC3H1, HOXB8, OSR1, CLDN20, NIPSNAP2, NOL10, PPP2R2D, SNCAIP, GBX2, ARHGAP44, RAP2B, ZC3H12D, TNK2, ASCC3, RNF111, MYO16, MAP2K4, AKAP6, CRYGS, EFCAB11, HOXD8, TRIB2, HAPSTR1, TMTC1, TRIM13, SLC25A21, CMC1, ATF7IP2, TENM2, BCL2L11, HS3ST3B1, VAPA, FAM81A, SEMA6D, ARRDC3, AZIN1, ADAMTS5, ETFBKMT, RPTOR, PRKN, ROR2, XDH, SNTG2, BLCAP, SRSF6, ZNF706, FOXA2, SNX8, EPHA6, SORL1, ZNF703, TIAM2, PSMB1, TMEM260, MAX, TCF12, TDRD3, RAD51AP2, RYR2, UBE2E3, CCZ1B, SUCLA2, VAX2, C1orf105, PIN1, RSPO3, SMKR1, DLX5, CREB1, PCCA, HSPA4, RAP1GAP2, GAD1, SDK2, ZNF354B, C1orf174, ATP7B, MCHR2, UNC45B, CYP4F3, TTC33, WHRN, SUGCT, FOXC1, RABGAP1L, SEMA4D, CHD1, ZC3HC1, INIP, HS6ST3, ERMARD, TBC1D5, CFAP418, USP3, NINJ2, ADAMTS3, DOCK10, UNC5CL, IFTAP, CEP112, CACNA1C, SFRP2, UBE2V2, NME7, ALCAM, PSMG3, OLFML2A, HOXB6, TMEM18, C10orf90, NVL, COL8A1, PDE1C, BDNF, RORA, TTC6, ZEB1, DLX6, PLCB1, HHAT, ENKUR, RNASEH2B, GPCPD1, TCEANC2, MON1B, PMP22, TOP1, GMPS, TBX2, HHIPL2, ZNF710, SLC9A8, TMEM72, STK39, TBC1D4, TTC32, EOMES, COX7A2, MNS1, HS3ST1, NTN1, PTPA, ZNF507, COG1, TMED4, ICE1, ASPH, CACNB4, PID1, AKT3, GLI3, TNS1, DCHS2, CASQ2, KIAA1755, KCNB1, GSC, C1D, OAT, PIEZO2, KRT9, SHISA9, JAZF1, AKR1D1, BOD1L1, EXOC6B, RGS9, LYSMD4, ADAMTSL1, IGFBP5, FIGN, CKS2, RPS24, DYSF, IPO5, CIMAP2, CRYBB2, TPRG1, TRAM1, ZFP64, KRTAP17-1, LIMD1, HTR2A, FUT8, ENDOV, KLF12, CYRIA, VPS41, DEPDC1, CYS1, MGMT, BAZ1B, MLLT3, COL28A1, ACOXL, MTERF1, SNAI2, NR2F2, ENOX1, CNEP1R1, ERLIN2, PRCP, RHOV, CREB3L2, RIMS1, MEIS1, SVIL, SEC16B, CLNK, ARMH4, ATP11B, CISH, N4BP1, CDH5, IL12B, AGMO, PLCB4, ENAH, NXNL2, BCAS3, SMPDL3A, ERC1, ZNF648, CYP26B1, IDO2, EHF, TPK1, SKOR1, RALGAPA2, EPB41L2, AOX1, PLCL1, HOXB7, PEX10, CA2, CD109, SEM1, YPEL5, RND3, NANOS3, PKD2L1, DNAJA2, RPE65, TRIB1, TPO, NCAPG, HS3ST3A1, DHX35, MAPKAPK3, NMUR2, IER2, STX8, NETO2, DSCAM, GDF5, SCAF8, RAB28, SLC4A3, KRT23, PITX2, KCNIP4, APIP, ZFHX3, FTO, FAM174A, CDH11, FBXL12, TENT4A, FASTKD2, DIO3, CCDC50, SHH, SPINT1, MAFB, ZNF503, SWAP70, RAB6D, GLRX3, CTNND1, CRPPA, CSMD3, ST3GAL1, PREX1, PTPRT, CA3, ERG, EPHA4, HNRNPA3, KDM4B, TTC1, CCDC33, MIPOL1, ABLIM3, WNT5B, HTR4, AFG3L2, FANK1, LCORL, UCHL1, TBC1D2B, RPIA, SOX9, MMP17, DLG2, ZNF317, ID2, SRGAP1, LPIN1, POT1, UGGT2, METTL13, KRT33A, SIX3, LMBR1, ADAMTS20, MTDH, EPHB1, KIF26B, SEH1L, NDUFA8, SMARCE1, IL20RB, NFATC2, LHX2, MKI67, LRMDA, AGAP1, SOX4, ADM, SBF2, KRT10, HOXA13, DUSP10, BRI3, DDC, CDC5L, ADRA1B, ZNF423, SUSD1, FGF14, ANAPC1, PRICKLE1, KIF6, COPZ2, SPMIP3, OPA1, MYO3B, BICD1, SUDS3, SDE2, RNF144A, MYC, SLC4A1AP, TTLL11, C12orf56, NTRK3, CDH13, SYF2, RPL38, ESR1, CCDC60, TP53BP2, ZFAT, ACSL6, CDKAL1, NNT, TNC, BMP5, HEMK2, LRBA, NTRK2, PSMG4, TDRD7, ADAMTS7, UBASH3B, NR2F1, FARP1, VRK2, ALDH8A1, RBM33, GC, TG, TCIM, LRATD2, ITIH5, CHRDL2, DDX1, SLIT3, SLC28A3, CDH26, RUNX2, DENND1A, PDCL, CLDN18, VOPP1, KCNQ5, OMA1, TMEM33, TOR1B, GXYLT1, SYNE3, KHDRBS3, ADCY1, KCNJ6, ZMIZ1, TMEM130, NFE2L1, SNX13, PCDH9, DMRTA2, COBL, IL1R2, ADARB1, MAF, RPS12, ADGRA3, JAG1, AFF3, SULF2, SASH1, HEATR1, PROX1, ASB18, FERMT1, RHBDD1, SAXO1, ZFP90, KRT19, PKHD1, PCNX1, PRR5, RBM38, SYT10, LPXN, ZBED5, COL4A4, DCBLD2, IGSF1, MED13L, PTH2R, TUT7, CTNS, ABCA13, GGH, FOXN3, CWC22, NKX2-2, ASTN1, NT5E, LRPPRC, DNAJC15
Column: 41467_2025_66365_MOESM4_ESM.xlsx-Figure_S8-Unnamed_51

Genes (91): FAT4, ZMAT3, ATP7B, CCDC50, STARD4, SYK, KRT18, IBTK, SNX10, UTP11, MEF2C, MIPOL1, SLC44A1, TTC6, GADD45G, MMADHC, MYLK4, KTN1, LMO2, TNS3, GALNT2, PRDM16, DRC11, FBXO3, SULF2, SYNE3, VPS36, TNC, TPRG1, HEXB, CTNS, WHRN, CCNH, ABTB2, JRKL, MAP3K1, SOAT1, EPB41L4A, TNK2, RBM33, DLG2, TEX35, DAPL1, ABCA1, NIPSNAP3B, CD59, KIF5C, EFR3A, HS3ST3B1, DOCK3, COBL, NSMCE2, SVIL, AXDND1, LSMEM1, ARHGEF28, OXR1, URB2, ANKRD50, TRIB1, ADORA2B, ERLIN2, ADAMTS16, LDLRAD3, PAMR1, ROR2, RRAGC, ALOX12B, CKAP2, CEP126, PELI2, MECOM, ELF5, USP47, IGFBP3, HAAO, IGF1R, SLC1A2, DOCK4, OPA1, HHAT, DIRAS2, BEGAIN, TRPC6, ZBED5, TRIQK, RAP1GAP2, LMBR1, TPTE2, UBE3D, TTC34
Column: 41467_2025_66365_MOESM4_ESM.xlsx-Figure_S8-Unnamed_53

Paper: PMC12727757
